Paper: PMC10928992
Gene lists read by software from the paper's tables and supplementary files (Rummagene). Names were converted to human gene symbols, whatever the organism studied; row order is not kept.

Column: etm-27-04-12444.nxml-Table_I-Gene
Genes (7): SOX2, PPARG, COL10A1, NT5E, RUNX2, ACTA1, GAPDH
